Gene lists read by software from the paper's tables and supplementary files (Rummagene). Names were converted to human gene symbols, whatever the organism studied; row order is not kept.

Genes (17): ACTB ACTG1 ARF1 COL6A6 CTSD HNRNPH1 HSPB1 KRT8 LMNA LONP1 PNP PRDX2 RAN SYT1 SYTL3 VIM ZNF268
Column: 12953_2018_Article_133.nxml--Gene
Caption: EOC form an important tumoral dynamic microenvironment that modulate cells’ behavior, composition and morphology. [**2**]  Deregulated proteins identified by MALDI-TOF in SKOV-3 cells by effect of EOC ascites (n = 5)PDZ domain containing protein 11RANZNF268COL6A6ACTBKRT8SYTL3VIMHuman Leucocytic Antigen IPNPLMNAACTG1HNRNPH1HSPB1ARF1LONP1PRDX2CTSDSYT1

Paper: PMC5810116
